Paper: PMC9013431
Gene lists read by software from the paper's tables and supplementary files (Rummagene). Names were converted to human gene symbols, whatever the organism studied; row order is not kept.

Column: 9db7445079e10a3b10446815.xlsx-S1-Supplementary_Table_S1_List_of_top_100_Central_Genes_present_in_Activated_Repressed_TopNets_across_different_cell_lines_post_SC2_infection
Caption: to identify the top 100 central genes each in the activated and repressed TopNets (**Supplementary Table S1**)
Genes (99): ADAM17 ADCY2 AGAP2 AKAP12 ANK2 APOE ATXN1 CBS CD226 CDH2 CDS1 CEBPG CEP290 CREB5 CSNK1G3 DMD EFNA5 EGFR ELF1 EPB41 EPHB2 ETS1 EZH1 FGF13 FGF2 FYN GRB10 HBEGF HBP1 HHAT HTT ITPR1 KHDRBS3 L1CAM MAF MAP2 MAPK11 MAPK13 MAPT MAST1 MYH9 N4BP3 NEDD4 NFKB1 NFKB2 NGEF PAFAH1B2 PAG1 PCK2 PDE2A PDE9A PKN1 PLCG2 PLD1 PRKAG1 PRKCA PRKCE PRKCI PRUNE2 PSD PSPH PTPN21 RASA1 RBL2 REST RNF2 RXRA SCYL2 SETDB1 SH3BP2 SIN3B SMAD4 SMARCC1 SNTB1 SP1 SPHK1 SPTBN2 SPTBN4 SRF SRR STAT3 TAF1 TCF12 TGFA TMEM216 TOM1L1 TSC22D3 UBE2E1 UNC5B VAV1 VLDLR WASF2 XDH XRCC4 YES1 YY1 ZEB1 ZNF274 ZNF277

Column: 9db7445079e10a3b10446815.xlsx-S1-Unnamed_1
Caption: to identify the top 100 central genes each in the activated and repressed TopNets (**Supplementary Table S1**)
Genes (100): ACAP3 AK2 AKR7A2 AKT3 ANGPT1 ANKS1A ANXA9 ARMC5 ARRB2 ASF1B ASPSCR1 ATAD2 ATF6 ATP6V0D1 AVPI1 BCAS1 BCL2L11 BEND6 BFAR BLM BMP7 BRCA1 BRI3BP CC2D1A CCNE2 CCNO CDC25A CDC45 CDCA7L CDK2 CDKN1A CDKN2C CEACAM1 CENPL CHEK2 CHGB CIAO1 CLN6 CRIP2 CRK CSTF1 CTCF CTDP1 DAG1 DARS2 DCK DCLRE1B DGCR8 DLGAP5 DNAJB2 DNMT1 DOK4 DSCC1 DTL DUSP2 E2F1 EFNB1 EFNB2 EFNB3 EPHA4 EPHB3 EPHB6 EXO1 FEN1 FGFR2 GINS2 HIC1 ITGB2 KAT2A LIG1 LZTR1 MCM10 MCM2 MCM3 MCM6 MCM7 MYBL2 NGEF NOTCH1 PBK PCYT2 PI4KB PIK3R3 POLA1 POLA2 POLE POLE2 POP7 RAD21 RASA1 RFC2 RFC4 RHOG RPA1 RYK SKP2 SYK TXK VAV3 WDHD1

Column: 9db7445079e10a3b10446815.xlsx-S1-Unnamed_3
Caption: to identify the top 100 central genes each in the activated and repressed TopNets (**Supplementary Table S1**)
Genes (98): ACOT8 ACP2 ACSF3 ADPRHL1 ADSL ALG10 ALG10B ALKBH3 APPL2 AQR ARHGAP1 ASB6 ATF1 B3GAT3 BCL11A BHLHE40 BMS1 BRD9 CCDC137 CCDC71 CCDC77 CCNT2 CDK5RAP1 CDKL3 CHMP2A COMMD2 COPS2 COPS7B COQ4 CPSF7 CREBBP CSAD CTCF CTR9 CUL4A CUL7 DBNL DCAF10 DCDC1 DCP1A DDOST DDX55 DHRS2 DHX8 DMAP1 DNAJC14 DNAJC24 DPCD DPM1 DPM3 DPP9 DUS1L E2F4 EAF1 EBNA1BP2 EDC4 EFCAB7 EIF1AD EIF2B1 EME1 EME2 EMG1 EP300 EXD3 EXOC3 EXOSC3 EXOSC4 FAM114A2 FAM32A FBXL18 FBXL6 FBXO22 FBXO28 FBXW11 FBXW2 FBXW8 FBXW9 FCF1 FEN1 FRA10AC1 FUBP3 GABPA GABPB1 HCFC1 MAFF MXI1 NFKB1 NFKBIA NGFR NR1D1 PCF11 POU2F2 PPARGC1A PRDM1 REST SP1 SP3 ZBTB17

Column: 9db7445079e10a3b10446815.xlsx-S1-Unnamed_4
Caption: to identify the top 100 central genes each in the activated and repressed TopNets (**Supplementary Table S1**)
Genes (100): ACKR3 ADCK1 ADCY3 AFG3L2 APTX ATF1 ATM ATR BACH1 BARD1 BCKDK BDP1 BLM BRCA1 BRCA2 C5AR1 CAMK2G CAMKK2 CARM1 CASP1 CCNB3 CCNE1 CDC45 CDC7 CDH24 CDK2 CHEK1 CINP CLN3 CNTN2 CREBBP CYB5R2 DDAH2 DIAPH1 DLGAP5 DMC1 E2F1 EFNA5 EFNB1 EFNB2 EGFR EHMT2 EP300 FANCD2 FANCG FANCI GALT GINS1 GINS2 GNG2 GOLGA4 GRIK2 GRIP1 HMG20B IDE IGF2 KIF11 KIF23 LIPG LOXL4 MAPKAPK5 MCM3 MED4 MLH1 MLH3 NCAPG NIF3L1 NR3C1 ORC2 ORC3 ORC6 PALB2 PARP1 PBLD PICK1 PLCB1 PLCB4 PLCG1 PLSCR3 POLE2 PRKDC PTGDR2 RAD18 RAD21 RAD51 RBBP8 RRAD RXRA SEMA4G SIRT4 STAT5A TIAM1 TIMELESS TOP3A TOPBP1 TREX1 TRIP13 USP11 VAC14 XRCC3

Column: 9db7445079e10a3b10446815.xlsx-S1-Unnamed_6
Caption: to identify the top 100 central genes each in the activated and repressed TopNets (**Supplementary Table S1**)
Genes (100): ABL1 ANKRD33B ARRB1 ARRB2 ATM AURKA BAG4 BARD1 BCL10 BCL11A BIRC2 BMPR2 BTRC CAMKK1 CARD11 CASP1 CASP10 CASP2 CASP3 CASP6 CD22 CDC34 CHUK COMMD1 CRADD CSNK1A1 CSNK2A2 CTCF CUL1 DNAJA3 DTNB E2F3 EP300 ERC1 ESRRA FBXW11 GAS7 HDAC3 HDAC4 HDAC5 HIVEP3 IKBKB IKBKG IKZF3 IRAK2 IRF9 IRS2 LRSAM1 LTB MAFF MALT1 MAP2K4 MAP3K1 MAP3K14 MAP3K2 MAP3K3 MAP3K5 MAP3K7 MAP3K8 MAPK1 MAPK14 MAVS MED19 MEF2A NFKB1 NFKB2 NFKBIA NGFR NKIRAS1 NKIRAS2 NLRP1 NOD1 NOD2 NUAK1 PIK3R1 PRKCI PTK2B PTPN1 PTPN13 RELA RELB RIPK1 RIPK2 RPS6KA1 SERPINB9 SLC25A4 SPOP TANK TBK1 TNFRSF11A TNFRSF19 TNFRSF9 TNFSF9 TRADD TRAF1 TRAF2 TRAF6 TRAFD1 TRAIP TRIM37

Column: 9db7445079e10a3b10446815.xlsx-S1-Unnamed_7
Caption: to identify the top 100 central genes each in the activated and repressed TopNets (**Supplementary Table S1**)
Genes (100): AARS2 ABCA1 ADCY2 ADSL AGXT AK5 AK7 ANAPC10 ANPEP APBB1 APOE ARHGAP4 BECN1 CACNA1A CARD11 CCL26 CCR7 CD14 CDIPT CENPA CRIP2 CRKL CUEDC2 DGKZ DMD ENTPD1 EPHA10 F8 FURIN FYN GCAT GGCX GNA12 GNAI1 GNB5 GNG4 GPER1 GULP1 IGF1R IL1R1 INPP4A INPP4B INPP5B INPP5E IRS1 JAK1 KAT5 KCNJ12 LAT LEPR LIG1 LRP1 MAEA MARK2 MAST1 MAST2 MRAS NME3 NOS1AP NOTCH1 NRAS OCRL OIP5 PAG1 PBX3 PDE3B PDE8A PEX5 PI4K2A PI4K2B PI4KA PI4KB PIK3CB PIK3CD PIK3R2 PKIA PLG PRKACA PROC PROS1 PTGDR2 PTPN6 RILPL2 RRM1 RRM2B S1PR5 SCN5A SERPINB6 SNTB2 SOCS6 SOCS7 SOS1 SOS2 STRN4 SYK TGFBR1 TGFBR2 TIAM1 TRIM46 VAV3

Column: 9db7445079e10a3b10446815.xlsx-S1-Unnamed_9
Caption: to identify the top 100 central genes each in the activated and repressed TopNets (**Supplementary Table S1**)
Genes (100): ABL1 ACTA1 ANKS4B ARRB1 ARRB2 ATM AURKA BAG4 BARD1 BCL10 BMPR2 BTRC CAMKK1 CAMKK2 CASP10 CASP2 CASP3 CASP6 CDC34 CHUK CLK4 CNTF COMMD1 CRY1 CSNK1A1 CSNK1G2 CSNK2A2 CTCF CUL1 DNAJA3 DTNB DYRK4 EP300 ERC1 ESRRA FBXW11 GATA3 GPBP1L1 HDAC4 HDAC5 HIRIP3 HIVEP3 IKBKB IKBKG IRAK2 LRSAM1 MALT1 MAP2K1 MAP2K4 MAP2K5 MAP3K1 MAP3K14 MAP3K2 MAP3K3 MAP3K5 MAP3K7 MAP3K8 MAPK1 MAPK14 MAVS MED19 MEF2A NFKB1 NFKB2 NFKBIA NGFR NKIRAS1 NKIRAS2 NOD1 NOD2 NOTCH1 PIK3R1 PRKACA PRKCI PTPN1 PTPN13 RAPGEF4 RELA RELB RIPK1 RIPK2 RPS6KA1 RTN4R SLC25A4 SP1 TANK TNFRSF11A TNFRSF19 TNFRSF9 TNFSF9 TRADD TRAF1 TRAF2 TRAF3 TRAF6 TRAFD1 TRAIP TRIM37 ZFPM1 ZFPM2

Column: 9db7445079e10a3b10446815.xlsx-S1-Unnamed_10
Caption: to identify the top 100 central genes each in the activated and repressed TopNets (**Supplementary Table S1**)
Genes (100): ABCD3 ABI1 ACADM ACO1 ALG5 APPL1 ATM AURKA BDH2 BLCAP CAT CBLB CENPA CENPH CENPK CEP70 CLDN11 CMTM3 CNOT6 CPNE4 CPSF2 CPSF3 CSK CTCF CTPS2 DENR DLGAP5 DTWD2 DUSP3 EGF ENTPD4 FHL1 GMFB GTF2B HIPK1 HMMR IARS2 IDH1 IFNAR1 IFT38 ITCH ITGA4 ITGB3BP KIF11 KIFAP3 KITLG LY6G5C MAPK1 MAPK3 MBP MCCC2 MEST MNAT1 NCBP2 NCK2 NDC80 NEK2 NEK5 NFU1 NME7 NNT NPL NRSN2 NTPCR NUF2 NUP107 NUP37 OCRL PAG1 PARM1 PHF5A PIK3C3 PIK3CA PLCG1 POLR2B PRKACA RAB37 RAB4A RAB5A RABL3 RAD21 RAP1A RBBP8 RBPJ RNMT RPA2 RPS6KA3 RRM1 SLC9A1 SNAP23 STAM2 STX2 SUPT16H TGFB1 TGFB2 TIPIN TTK VCAN WASL YY1

Column: 9db7445079e10a3b10446815.xlsx-S1-Unnamed_12
Caption: to identify the top 100 central genes each in the activated and repressed TopNets (**Supplementary Table S1**)
Genes (100): AARS2 ABCF3 ACVR1B ACY1 ADA ADCK2 ADCY1 ADCY2 ADCY3 ADCY4 ADCY6 ADCY7 ADCY9 ADSL AGXT AICDA AK2 AK4 AK5 AK7 ALDH18A1 ALDH4A1 AMPD2 AP2A1 ASS1 BCKDK CANT1 CBS CD22 CDA CDC45 CDK3 CDK5 CDK6 CLK3 CSNK2A2 CTH DCK DHRS1 DLG4 DPF1 DUSP2 DYRK1B DYRK2 DYRK4 E2F1 EARS2 EFNA3 EGFR ENPP1 ENTPD1 ENTPD4 ENTPD5 ENTPD6 ESRRA FARSA FASTK FASTKD5 FDXR FHIT GCLM GDA GGT7 GLUD1 GMPR2 GNAI1 GNAL GOT1 GP6 GPT GTF2F1 GTF2H1 HIRA HIRIP3 IDH2 IL7 ITPA LYN NLGN3 NMNAT1 NMNAT3 NT5C2 NT5M OAT PARP6 PDE11A PDE2A PDE8A PIK3R1 PLCB1 PLCG1 POLR2A PTPN6 PYCR2 RRM2B STAT5A STRN4 SYK TRIM46 TST

Column: 9db7445079e10a3b10446815.xlsx-S2-Supplementary_Table_S2_List_of_top_100_Upregulated_and_Downregulated_DEGs_across_different_cell_lines_post_SC2_infection
Caption: to identify the top 100 central genes each in the activated and repressed TopNets (**Supplementary Table S1**)
Genes (99): ABCA1 ABLIM3 ACHE ADM2 AKT3 ALDH1L2 AMPD3 ANK2 ANTXR2 ARRDC4 ASB2 ASS1 BACH1 BCAT1 BEST1 BEX2 CALCRL CBS CDCP1 CDKN1C CHAC1 COXFA4L2 CYP2E1 CYP4V2 CYTH4 DDX10 DHRS2 EGLN3 ETNK1 FAM90A1 FEZ1 FGF13 FHIT FUT1 FYN GPR160 HBEGF HERC6 HHIP HRK ICA1 IFNGR1 IGF2BP2 IKZF5 IL15RA IL7 IRAK2 ITGA2 LMTK1 LRCH3 MAF MAFF MAP2 MAPK13 MYH9 MYPN N4BP3 NIPAL4 NLRP1 PCDH1 PCK2 PIWIL2 PKP2 PLA2G4C PMAIP1 PODXL PRUNE2 RAET1E RCN1 REST RGMB RGPD5 RRAGD RUNX2 SCG5 SESN2 SLC15A3 SLC16A6 SLFN5 SORCS2 SPAG4 SULT1C2 SUMO3 SYT5 TCP11L2 TMEM156 TNFRSF9 TNFSF4 TRAF1 TSC22D3 TSEN15 UGCG ULBP1 UNC5B UPK1A USO1 VLDLR ZNF277 ZNF774

Column: 9db7445079e10a3b10446815.xlsx-S2-Unnamed_1
Caption: to identify the top 100 central genes each in the activated and repressed TopNets (**Supplementary Table S1**)
Genes (100): ADAT3 ALDH4A1 ALG14 ANGPT1 ANKS4B ANXA9 AP1M2 AQP3 ARHGAP30 ARHGAP33 ASF1B BAAT BCAS1 BHMT2 CCK CCNE2 CDKN2C CELSR1 CFP CHTF18 COMMD4 CYP2C19 DDOST DISP2 DOK4 DTL E2F1 ELOVL3 EME2 EPHB3 EPN3 FAM111B FEN1 FGFR3 GCAT GGT5 GINS2 GLA HAMP IL17RB LDLRAP1 LIPE LRRC45 MAGIX MAP2K6 MCM10 MCM2 MCM3 MDGA1 MED26 MGAT5B MPP2 MXD3 NCALD NCAPD3 NEB NR4A2 NRG4 NRGN OLFML3 OPA3 OR10G3 PASK PCSK9 PEG10 PHKG1 PIGQ PIGR PIK3R3 POC1A POLA1 RASD1 RECQL4 RNF43 RPS6KL1 SDF2L1 SFXN2 SLC25A10 SLC38A12 SNTB2 SPC24 SPDEF SPIB SPTBN5 SULT1A2 SYTL5 TF TICRR TMEM53 TMT1A TNFSF15 TONSL TREX2 UPK3B VAMP1 VAV3 WDR90 WFIKKN1 ZNF28 ZNF696

Column: 9db7445079e10a3b10446815.xlsx-S2-Unnamed_3
Caption: to identify the top 100 central genes each in the activated and repressed TopNets (**Supplementary Table S1**)
Genes (98): ABCC11 ACAP1 ACHE ALDH6A1 ANKRD36B AP3B2 ARHGAP33 ATP6V1G2 ATP7B BCL11A BHLHE41 BMF C4B CALCRL CAMKK1 CFP CMYA5 COL9A3 CUL7 CYP1A2 CYP27A1 CYP2E1 DBP DBR1 DDR2 DHRS2 DISP2 DLX2 DNAH5 DUSP8 ESCO2 ESPL1 FBXO15 FGF18 FGF7 FOSB FOXC2 FRMD4A GABPA GPR156 HYPK IL23A IQUB KCNN1 KHDRBS3 LTB LY75 LYST MAFF MEFV MPP1 MRPS31 MYH14 NCKAP5 NFKBID NFKBIZ NGFR NHEJ1 NR1D1 OR2AT4 PDZD7 PER1 PER3 PEX10 PHKG1 PIF1 PLIN1 PMAIP1 PNPLA3 POLA1 PPIB PRSS3 PYGM RHBDL2 SCAI SH3BP1 SKIC3 SLC7A8 ST8SIA1 TG TIGD2 TNFAIP6 TNK1 TNXB UBAC1 UPF1 UTS2B VPS11 WNK4 WRAP53 ZBTB11 ZNF121 ZNF429 ZNF432 ZNF57 ZNF596 ZNF774 ZNF92

Column: 9db7445079e10a3b10446815.xlsx-S2-Unnamed_4
Caption: to identify the top 100 central genes each in the activated and repressed TopNets (**Supplementary Table S1**)
Genes (100): AFG3L2 AGTPBP1 ANKHD1-EIF4EBP3 ANKS1B APBA1 AS3MT ATP2A1 ATP6V0A4 ATP8B2 BEGAIN BEST3 BOK BRCA2 BTD C5AR1 CAMK2G CBR3 CCNB3 CD274 CDC45 CDK18 CENPI CLTB CNTN2 COL22A1 COXFA4L2 CRLF1 CTSV CYP2D6 DIRAS2 DNAH7 DPP4 DTNBP1 EDN2 ELOVL6 FADS1 FBXO27 FSCN2 FUT1 GFM1 GPM6B GRIP1 HBA2 HERC6 HSD17B2 HSD17B6 IDE IDH2 KCNJ11 KCNJ14 KLKB1 KMO KMT2C LDLRAP1 LIPG LOXL2 LPAR3 LPAR6 LRP11 LY6G5C MAGIX MEIG1 MGAT3 MTSS1 NCAPG2 NES NEURL2 NIPAL4 NPL OLFML2A PARVA PBX4 PCBD2 PDZD11 PLEKHG6 PLTP POU2AF1 PRAM1 PRRC1 PSCA RASSF4 RFESD SLAMF7 SNX15 SYNC TNFRSF19 TNFSF12 TREX1 TRIM34 TSHZ1 UBA7 VAMP1 WARS2 WNT9A WRNIP1 YOD1 ZFYVE9 ZNF44 ZNF704 ZNF81

Column: 9db7445079e10a3b10446815.xlsx-S2-Unnamed_6
Caption: to identify the top 100 central genes each in the activated and repressed TopNets (**Supplementary Table S1**)
Genes (98): ALDH1L2 AOX1 APOL6 ARL8B ART4 BATF2 BBC3 BDKRB2 BOC C1QTNF1 CASP1 CD274 CHAC1 COXFA4L2 CREB5 CSPP1 CTH CX3CL1 CYP1B1 CYTH4 DHX58 DOC2B DUSP23 EDN2 ENKUR FLT3LG FOSB FRMD4A FSCN2 FUT1 HEATR6 HERC5 HERC6 HIC1 HIVEP2 HSD17B14 HSH2D IDO1 IFIT5 IFNGR1 IKZF3 IL12A IL15 IRAK2 KANK3 KIF6 KLF10 KMO LAMP3 LGR6 LMO2 LTB MAP3K8 MEIG1 NACAD NFKBIA NLRP1 NOD2 NR1I3 NRXN3 OAS2 OTUD1 P2RY6 PARP14 PCK2 PDE4B PGM5 PHLDB2 PLXNA4 PMAIP1 POLR2A PPP4R2 PRAM1 PRDM1 PTAFR PTGER2 RASGRP3 RGMB RND1 RUNX2 SLC15A3 SLFN5 SP110 SULT1C2 TLR6 TMEM140 TNFRSF9 TNIP3 TRAF1 TRANK1 TRPM6 ULBP1 UNC13A XAF1 ZBTB20 ZNF546 ZNF92 ZNFX1

Column: 9db7445079e10a3b10446815.xlsx-S2-Unnamed_7
Caption: to identify the top 100 central genes each in the activated and repressed TopNets (**Supplementary Table S1**)
Genes (100): AGXT AK5 APOD ASIC1 ATP6V1B1 B9D1 BEGAIN BORA CACNA1D CACNB4 CCL26 CCNB3 CDH23 CDH7 COL21A1 CRYM CTRC DCDC1 DICER1 DNAI3 DSEL EPN3 FAM78A FAM81A FGFR3 FLRT2 GMFG GNPDA2 HES6 HHIP HPX IGSF6 IL17RB ITPKA JRK KCNJ12 LDLRAP1 LHFPL5 LHX6 LRP1 LRRC45 LSP1 LYNX1 MDH1B MEF2B MNS1 MOB1B MT1A MXD3 NEB NFASC NKD1 NRG4 NUDT8 OAZ3 ODAD3 OPA3 PAG1 PCSK6 PDE1A PDGFD PIGQ PIK3R2 POLA1 POU2AF1 PPIB PRDM16 PROC PRODH PSD RAB36 RAB3IL1 RAPGEF4 RECQL4 RERG RGPD1 RPGRIP1 RRAGB RRM2B S1PR5 SCARA3 SIK3 SLC38A12 SMARCA1 SNRNP25 SNTB2 SPIB SYT5 TFR2 TICRR TM7SF2 TMCO6 TMEM52 TMT1A TTC8 UNKL VASH1 WNT10B ZMYND10 ZNF774

Column: 9db7445079e10a3b10446815.xlsx-S2-Unnamed_9
Caption: to identify the top 100 central genes each in the activated and repressed TopNets (**Supplementary Table S1**)
Genes (100): ACTA1 ADM2 AGXT AMH ANKRD23 ANKS4B BACH2 BDKRB2 BHLHE41 CACNB2 CACNG4 CCBE1 CD180 CHAC1 CPEB3 CREB5 CSRNP1 CTRC CYP1B1 CYP2S1 DDR2 DHRS2 DHX37 DHX58 DUSP2 DUSP8 FOXC2 FUT4 GATA3 GFI1 GJA3 HIC1 HIVEP2 IL12A INA ING1 IRAK2 ISL2 KCNE4 KCNF1 KCNN1 MAP3K8 MAST1 MFSD2A MMP17 MMP25 MPP4 MYLK3 MYPN N4BP3 NEDD9 NFKBIA NFKBID NGFR NHLH1 NMB NOD2 NR1D1 NR2F1 NR4A2 OTUD1 PDE4B PER1 PER2 PIM3 PIWIL4 PLA2G4C PLEKHA4 PLK3 POLR1G PON3 PPARGC1B PRDM1 PRDM16 RAP1GAP RELB RGMA SARM1 SCGB3A2 SCNN1D SIM2 SLC22A1 SLC25A25 SLC6A12 SPRED3 SPRY4 STC1 TBC1D10A TBX1 TNFSF15 TNNC2 TRAF1 TRIM69 XDH ZBTB48 ZFPM2 ZNF276 ZNF500 ZNF764 ZNF821

Column: 9db7445079e10a3b10446815.xlsx-S2-Unnamed_10
Caption: to identify the top 100 central genes each in the activated and repressed TopNets (**Supplementary Table S1**)
Genes (100): ABCC11 ACADM ACADSB ACSM3 ACTR6 APOBEC3C ARK2C AS3MT ASAH1 ASB9 B3GALT1 BCAS2 BET1 C1GALT1C1 CCL28 CD109 CENPH CETN3 CHRNA5 CHURC1 CLEC2D CMYA5 COMMD8 COXFA4L2 CYBRD1 DGKB DNAI3 EGF ELOVL3 FBXO15 FKBP7 FPGT FZD6 GLCE GSG1 GSTO2 GTF2H5 HESX1 HGD HLTF HNMT HSD17B11 IFNAR1 IFT80 ITGA4 KITLG KLHL24 KLRG1 KMO LPCAT2 LY6G5C MCCC2 MED31 MEST MMAA MRPL13 MRPL50 NDUFA5 NEK5 NOSTRIN NRG4 NXNL2 OAT OLFM1 OR7D2 PAIP2B PCMTD1 PDE3B PDZK1 PIGK PIGN PIK3R3 PROS1 PSMD10 RAB37 SERINC3 SLC36A4 SNAP23 SPATA12 SPINK9 SPTLC3 SPTSSA SRBD1 SULT1B1 TMEM217 TMEM67 TMTC3 TP53INP1 TSLIG1 TSPAN6 U2AF1L4 UNC5CL VNN1 VPS26A WNK3 XAF1 YIPF5 YIPF6 ZMPSTE24 ZNF432

Column: 9db7445079e10a3b10446815.xlsx-S2-Unnamed_12
Caption: to identify the top 100 central genes each in the activated and repressed TopNets (**Supplementary Table S1**)
Genes (100): AADAC ACACB ADAMTS4 AK5 ANK2 ANKRD44 ARHGEF25 B3GALT5 BEGAIN BNC2 BORA BSN C1QTNF1 CAMK1D CCDC127 CCNB3 CCR10 CD22 CDC45 CES1 CETN3 CLIC2 CTRL DAND5 DDIT4L DHDH DNAJC14 DNER DTNBP1 DUSP2 EID3 EXOC6 EXOSC1 FHIT FSCN2 GALNT16 GFI1 GLDC GMFG GNMT GP6 GPT HIRIP3 HOXA9 HSD17B6 IL7 IRAK2 IRF9 ISL2 KAZALD1 KCNN2 KIAA0319 KIF26A KIRREL3 LBX2 LCORL LTB MAP4K1 MED26 MEIG1 MYD88 NR2C2AP NRL NT5M OLFM1 OR8A1 PDE11A PELI2 PHKG1 PIF1 PIWIL4 POLR2J2 PPIC PRDM5 PRDM7 RAB3IL1 RASD1 RECQL4 RND1 ROS1 RPS6KL1 S100A5 SAMD11 SCN5A SEMA5B SHBG SLC22A4 SOD1 SYCP3 SYN2 SYT5 TNFAIP6 TNIP3 TXNDC12 UPK1A VNN1 VPS13B WNT11 XAF1 XK

Column: 9db7445079e10a3b10446815.xlsx-S8-Supplementary_Table_S8_List_of_top_100_most_frequent_central_genes_present_in_Activated_Repressed_TopNets_across_PBMCs_post_SC2_infection
Caption: to identify the top 100 central genes each in the activated and repressed TopNets (**Supplementary Table S1**)
Genes (100): ANLN APP AURKA BIRC5 BRCA1 BUB1 BUB1B CASK CAV1 CBX1 CCNA1 CCNA2 CCNB1 CCNB2 CCNE1 CDC20 CDC25A CDC45 CDC6 CDCA2 CDCA3 CDCA5 CDK1 CDKN1A CDT1 CENPE CENPK CENPM CENPU CHEK1 CMPK2 COL4A4 CREBBP CTCF CTSG DLGAP5 E2F1 E2F8 EGF EP300 ESPL1 ESR1 FGF2 FN1 GINS1 GINS2 HGF HPSE IFNG IGF1 IGFBP7 JUN KIF11 KIF18A KIF23 MAD2L1 MCM10 MCM2 MCM4 MCM6 MELK MET MMRN1 MYBL2 NCAPG NCAPH NDC80 NUF2 NUSAP1 OAS2 OIP5 PBK PLK1 PLK4 POLE2 PTK2 RAD21 RAD51 RAD51AP1 RB1 RRM2 SDC1 SKA1 SMC2 SP1 SPARC SPC25 SPDL1 STAT2 TGFB1 TK1 TNF TOP2A TP53 TPX2 TRIP13 TSHR TTK TYMS VEGFA

Column: 9db7445079e10a3b10446815.xlsx-S8-Unnamed_5
Caption: to identify the top 100 central genes each in the activated and repressed TopNets (**Supplementary Table S1**)
Genes (100): A2M ADCY1 ADORA1 AKT1 APP ARAF BMX BRCA1 C3 C5 CCL2 CCL23 CCL3L1 CCL3L3 CCL8 CCR10 CCR2 CCR3 CCR5 CCR7 CDK5 CREB1 CREBBP CTCF CXCL11 CXCR5 CXCR6 CYP1A1 CYP1A2 CYP1B1 CYP2B6 CYP2C19 CYP2C8 CYP2C9 CYP2E1 CYP2F1 CYP2S1 CYP3A5 DUSP2 DUSP22 EBF1 EGF EP300 EPHX1 ESR1 FABP4 GGT1 GGT7 GNA15 GNRH1 GPR17 GPX3 GPX7 GSR GSS GSTA1 GSTA4 GSTM1 GSTM2 GSTM3 GSTM5 GSTT2B GSTZ1 HBEGF HGF HLA-DRB3 HRH4 IAPP IFNG IGF1 IL10 IL15 IL4 IL6 IRF5 JAK2 JUN KISS1R LEP LIPE MAPK11 MAPK12 MGST1 MGST2 NFKB1 NR4A1 PIK3CA PMCH POMC PPARG PRL PTGDR2 RELA RXRA SRC TGFB1 TNF UGT2A3 UTS2 VIPR2

Column: 9db7445079e10a3b10446815.xlsx-S15-Unnamed_5
Caption: to identify the top 100 central genes each in the activated and repressed TopNets (**Supplementary Table S1**)
Genes (526): ABCC5 ACAP2 ACOX1 ACP1 ADAM9 ADAMTS1 ADCK2 ADCY4 ADCY7 ADIPOQ ADIPOR2 ADRA2A AFF1 AGER AHNAK AHR AK1 AK2 AK5 AKT3 ALOX12 AMER1 ANGPTL6 AP1M1 AP2S1 AP4S1 APBA1 APOM APTX ARG2 ARHGDIA ARID5B ARRB1 ASIC1 ASPSCR1 ASXL1 ATAD5 ATF7IP ATP1A3 AURKC AXL BAG3 BANK1 BANP BATF BAZ2A BCL2L13 BCR BRMS1L BTBD10 C4BPA CAMK2G CAPS2 CARD11 CARHSP1 CARM1 CASP2 CASR CCDC116 CCDC85A CCDC85C CCDC90B CCL16 CCL25 CCL28 CCL3 CCL3L3 CCL4 CCL4L1 CCL4L2 CCM2 CCR10 CCR9 CD19 CD2 CD247 CD27 CD28 CD36 CD3G CD47 CD5 CD69 CD79B CD80 CD82 CD86 CD8A CD8B CDH5 CDK12 CDK14 CDKN2B CGGBP1 CHCHD4 CHD8 CHMP2B CHMP4C CHUK CKAP5 CLDN9 CLTB CMPK1 CNOT1 COL27A1 COL6A1 COL6A2 COL8A2 COMMD1 COPA COPS3 COPS4 COPS5 COPS7A COQ4 COX11 CPSF3 CR2 CRBN CRIP2 CRIPTO CRTC2 CRY1 CSF1R CSNK1A1 CSNK1E CSNK1G3 CSRNP1 CSTF2T CTLA4 CTU2 CUL3 CUL4A CUL7 CX3CR1 CXXC1 CYB5R2 CYP2C19 CYP51A1 CYTH2 DAB2 DAGLB DAXX DAZAP1 DCAF13 DCAF16 DCAF6 DCAF7 DDIT4 DDX10 DDX21 DDX41 DDX42 DDX56 DENND1A DES DFFA DFFB DGCR2 DGCR6L DGCR8 DGKE DHRS1 DIABLO DLGAP1 DLGAP3 DMD DMTF1 DNAJB2 DNM1 DOCK9 DOK1 DRC10 DSC1 DSP DYRK1A EFNB2 EGLN3 EIF3I ELAVL1 ELF1 ELK4 ENC1 ENTPD7 EOMES EPHA1 EPHA10 EPHB1 EPS15 ERAP2 ERCC2 ERF ESF1 ESR2 ESYT1 EXOC8 EXOSC7 F11R FADD FANK1 FBXO31 FBXO33 FBXO44 FHIT FMR1 FOSL2 FOXP3 FRK FRYL FZD4 G6PC1 GALR1 GATA3 GFAP GHRL GIT1 GLG1 GLRX3 GLYCTK GNAZ GPR17 GRAMD1C GRAP GRAP2 GRK4 GRK6 GSK3B GSS GTF2B GTF2F1 HAUS5 HBP1 HCFC1R1 HES4 HHAT HIPK2 HK1 HMGA1 HMGCR HMGN3 HNMT HNRNPA0 HSFX1 HSPG2 IER3 IFNAR2 IFT20 IGFBP4 IGFBP6 IKBKE IKZF3 IL11 IL12RB1 IL15 IL21 IL23A IL24 IL27RA IL2RA IL2RB IL31RA IL6ST IL7 IL7R INPP5B INPP5E IRF6 IRS2 ITGA11 ITGA7 ITGB8 ITK ITPKB ITPRIP ITSN1 JAK3 JPH4 JUP KCTD9 KHDRBS1 KHDRBS2 KIF5A KIR2DL3 KLF10 KLF4 KLHL22 KLHL25 KLHL3 LARP7 LAT LCK LEKR1 LIF LIG1 LIPA LIPG LMOD1 LMX1B LTK LUZP1 MAP2K1 MAP3K8 MAPK12 MAPK13 MAPK7 MAPK9 MAPT MATR3 MBNL3 MBTPS1 MED15 MED20 MED21 MED26 MED27 MED28 MED30 MED31 MEIS1 MFGE8 MINPP1 MIS12 MITF MRPL40 MS4A1 MST1R MTCP1 NAP1L5 NBN NCAM1 NCBP2 NCR3 NCSTN NDEL1 NDRG1 NDUFS1 NEDD4 NFATC1 NFE2L2 NFKBIZ NKX3-1 NOD2 NOLC1 NOS2 NOS3 NPAS2 NR4A1 NR4A2 NRAS NRIP2 NT5E NTN4 NUAK1 ODC1 OGT OLR1 OPRD1 OTUD4 P2RY12 PACSIN1 PARD6B PBX3 PDCD1 PDGFB PDGFRA PDGFRB PDIA3 PDK2 PDPK1 PEBP1 PELP1 PF4V1 PFDN1 PGM1 PI4K2B PI4KA PIAS1 PIAS4 PICK1 PIK3C2B PIK3R1 PIK3R2 PIK3R3 PIN1 PIP4K2A PIP4K2B PITPNA PKNOX1 PKP2 PKP4 PLA2G7 PLCB2 PLCB3 PLCD1 PLCD3 PLCD4 PLCE1 PLCG2 PLD2 PNN POLB POLN POMC POP7 POU2AF1 PPARGC1A PPFIA1 PPP1R13L PPP2R5D PPP3CC PRDM1 PRKACA PRKACB PRKCA PRKCH PRKCQ PRLR PRMT3 PROS1 PRPF3 PSMC5 PSMD1 PSMD10 PTGDS PTGES PTGS1 PTPRB PTPRH PTX3 PUS10 RAD17 RBBP4 RBL1 RBM27 RBM39 RCOR3 RECQL RELB REST RETN RFC3 RFC5 RNF125 RNF19A RORA RPA3 RPH3A RPS6KA5 RPS6KL1 RUMY2 S100A1 S100B S1PR3 S1PR5 SARS2 SATB1 SCD SDF2L1 SEMG1 SET SGK1 SH2D2A SIT1 SKAP1 SKI SLC18A2 SMAD5 SMARCA4 SNAP29 SNAPIN SNF8 SOCS1 SOS2 SPATS2L SPHK1 SPP1 SPTAN1 SSBP3 SSBP4 STAMBPL1 STK38 SUB1 SYK SYT2 TANK TBK1 TBX21 TCF12 TCF3 TCF7L2 TDG THRA THY1 TIA1 TICAM2 TIFA TIMP2 TNFRSF25 TNFSF11 TNFSF13B TOP1 TP53BP1 TRAF2 TRAT1 TRIM25 TRIM69 TRIP11 TRPC4AP TSSK4 TUB TXK UBE2I UBE2T UNC119 USP21 VIP VPS25 VPS37B VPS4A VPS4B XCL1 XCR1 XYLT2 ZAP70 ZBP1 ZWINT

Column: 9db7445079e10a3b10446815.xlsx-S17-Unnamed_3
Caption: to identify the top 100 central genes each in the activated and repressed TopNets (**Supplementary Table S1**)
Genes (140): AARS2 ABCD3 ACADM ADCY3 ADSL AFG3L2 AKR7A2 ANKS1A ANXA9 APPL1 APTX ARHGAP4 ARMC5 ATF1 ATF6 AVPI1 BCAS1 BCL2L11 BDH2 BECN1 BFAR BRI3BP C5AR1 CACNA1A CARD11 CAT CC2D1A CCNO CD14 CENPL CIAO1 CINP CLN6 CMTM3 CNTN2 CPSF2 CRK CSTF1 CTPS2 CUEDC2 CYB5R2 DARS2 DENR DGCR8 DGKZ DIAPH1 DNMT1 DTWD2 EGF ENTPD4 EPHA10 EPHB6 GALT GGCX GINS1 GNAI1 GNG2 GNG4 GPER1 GULP1 HIPK1 IFNAR1 IFT38 IGF2 IL1R1 INPP4A INPP4B INPP5B INPP5E ITGB2 ITGB3BP KCNJ12 KIF23 KIFAP3 KITLG LAT LY6G5C LZTR1 MAEA MAPKAPK5 MARK2 MAST2 MCCC2 MED4 MEST NCBP2 NEK5 NFU1 NGEF NIF3L1 NRAS NTPCR OCRL ORC2 ORC3 PARM1 PBLD PDE3B PDE8A PEX5 PHF5A PIK3C3 PKIA PLCB4 PLSCR3 PROC PROS1 PTGDR2 RAB37 RAB4A RAB5A RAD18 RASA1 RFC2 RFC4 RILPL2 RNMT RPA2 RPS6KA3 RRAD S1PR5 SCN5A SEMA4G SERPINB6 SIRT4 SLC9A1 SNAP23 SNTB2 SOCS6 STRN4 STX2 TGFB2 TIAM1 TIMELESS TIPIN TOPBP1 TXK VAC14 VCAN WASL

Column: 9db7445079e10a3b10446815.xlsx-S17-Unnamed_8
Caption: to identify the top 100 central genes each in the activated and repressed TopNets (**Supplementary Table S1**)
Genes (51): AURKA BIRC5 BRCA1 BUB1 CCNE1 CDC25A CDC45 CDCA3 CDCA5 CDK1 CDT1 CENPK CENPM CENPU CHEK1 CTCF DLGAP5 E2F1 E2F8 EGF ESPL1 FGF2 GINS2 KIF11 KIF18A KIF23 MAD2L1 MCM10 MCM2 MCM6 MELK MET MYBL2 NCAPG NCAPH NDC80 NUF2 OAS2 OIP5 PBK PLK4 POLE2 RAD21 RAD51 RAD51AP1 SKA1 SMC2 SP1 TGFB1 TRIP13 TTK

Column: 9db7445079e10a3b10446815.xlsx-S17-Unnamed_11
Caption: to identify the top 100 central genes each in the activated and repressed TopNets (**Supplementary Table S1**)
Genes (31): ARAF BRCA1 CCR10 CCR7 CDK5 CREB1 CTCF CYP2C19 CYP2E1 CYP2S1 DUSP2 DUSP22 EGF GGT7 GNRH1 GSS GSTA4 GSTM2 GSTZ1 HBEGF IL15 IRF5 LIPE MAPK11 MAPK12 MGST2 NFKB1 PPARG RELA RXRA TGFB1

Column: nihpp-rs1474136v1.nxml--Target
Caption: the top 5 potential drug molecules for each target (cell line and PBMC) in **Table 1**  Proposed small molecules potentially inhibiting the novel anti-SC2 targetsADCY2ADSLOCRLTIAM1BUB1PBK
Genes (6): ADCY2 ADSL BUB1 OCRL PBK TIAM1
